Paper: PMC11173279
Gene lists read by software from the paper's tables and supplementary files (Rummagene). Names were converted to human gene symbols, whatever the organism studied; row order is not kept.

Column: ijms-25-06039.nxml-Table_1-Unnamed_0
Genes (6): CCL2, CCL3, CXCL8, IL6, IL6R, VEGFA
